Paper: PMC10208956
Gene lists read by software from the paper's tables and supplementary files (Rummagene). Names were converted to human gene symbols, whatever the organism studied; row order is not kept.

Column: 41586_2023_6081_MOESM10_ESM.xlsx-Tumor_RNAseq-Source_protein
Caption: of TILs to the 37 IPdBPs was very weak (Fig. 1d and Supplementary Table **10**)  Supplementary Table 10
Genes (121): P2RY13, DVL3, DUSP15, LY86, PTPN3, ETNPPL, INO80, USH2A, PHKG2, ATP6V0A2, MAP3K8, HYDIN, PUS1, MRPS24, CPEB2, DGKB, URB1, SYNJ2, DET1, NUDT8, FZR1, KIAA0232, CD4, SLC27A6, TP53RK, CYBRD1, THNSL1, APAF1, CHST13, CCIN, FASTKD5, CSTF3, KLF12, ZNF106, MAN2A1, RFC4, PTH1R, IP6K1, GOLGA5, PRP4K, TRIM65, FLT3, KIAA0825, MAP7D2, GPR179, PTBP2, OGFR, ATP6V0A1, CCDC18, MMS19, EEPD1, PTH2R, TTLL13, DSEL, DSCC1, TNK2, PLA2G7, CROCC, ZFC3H1, ABHD17A, SORCS3, GBE1, TBX3, RLF, TBX2, FABP7, HIPK2, CDON, NT5C2, BAZ2A, PIPOX, LAMA5, SIGLEC1, PRKDC, CCSAP, SERINC2, IDH1, MAN2A2, KDM5D, MMP17, ATG9B, ADAMTS12, NAA25, HEY1, PTPRK, PLEKHH3, RPF2, COQ8B, ABCC10, AURKC, MMP25, LY6E, GEMIN5, NXPE3, TGFBR2, UGDH, TENM3, TAF5, CEP97, SERINC5, GGCT, PLCXD3, PDGFRA, TASP1, TMEM106C, SELENBP1, AAAS, CASKIN1, OGT, AHDC1, KHDC1L, CDC42EP5, H6PD, ANKK1, ANK3, OSTM1, LIFR, MAP3K7, AP5Z1, ATG2A, LGALS4

Column: 41586_2023_6081_MOESM10_ESM.xlsx-Tumor_Peptidome_Human_annotated-Source_protein
Caption: of TILs to the 37 IPdBPs was very weak (Fig. 1d and Supplementary Table **10**)  Supplementary Table 10
Genes (75): EPB41L3, ROBO1, CYP4V2, ITGA3, HNMT, FLNA, CYP2C19, SLC6A3, OLFML3, UBAP1, C9, TPX2, SEMA3A, FGD2, SEMA6D, LIX1L, MDH1, BTBD17, JAK1, PRDX6, CEMIP, FCGBP, PEDS1, GCC2, OR10A6, ACTB, GATC, PLXNB2, HLA-DPA1, PCDH18, CAPN2, CBR1, SEC24B, CRTAC1, TFE3, RPS24, PAM, MXRA8, IFI30, GAPDH, KTN1, ATP1A2, CRYAB, TMED5, NIPSNAP3A, RPS16, PARD3, CFB, LGALS3BP, SORL1, HADHA, HBA1, COX7C, DECR2, DENND4C, ALB, COX7B, FGA, MICAL3, ZNF14, SERPINA3, RPL15, ST6GAL1, CCDC80, VIM, ITIH2, FAM135A, MYO9B, AGRN, CD33, THAP4, ADGRL3, ANXA1, COL4A1, MORC1

Column: 41586_2023_6081_MOESM10_ESM.xlsx-Human_proteome-Source_protein
Caption: of TILs to the 37 IPdBPs was very weak (Fig. 1d and Supplementary Table **10**)  Supplementary Table 10
Genes (15): INSL6, ZFP57, FLT3, OR2M7, ACSF2, ZFAT, SMAD5, PHF1, SLC25A53, RORC, FBL, NRP1, C20orf96, RNF39, ZC3H13

Column: 41586_2023_6081_MOESM10_ESM.xlsx-Somatic_mutations-Source
Caption: of TILs to the 37 IPdBPs was very weak (Fig. 1d and Supplementary Table **10**)  Supplementary Table 10
Genes (14): VAT1, LAMA5, BTBD3, AIM2, BTBD2, CHD6, LRP6, GANC, RBM33, CNTF, STC2, SAGE1, SIN3A, TGM2
